Paper: PMC7131892 (part 179 of 222)
Gene lists read by software from the paper's tables and supplementary files (Rummagene). Names were converted to human gene symbols, whatever the organism studied; row order is not kept.

Column: NIHMS1554664-supplement-Sup_DataSet_6.xlsx-GO_Neuron_ASD-Unnamed_15
Genes (211): ABCB1, ABCB4, ABL1, ACACB, ACO2, ACTN2, ACVR2B, ADAP1, ADD1, ADO, ADRA1A, ALKBH1, ANKRD54, ANXA1, AP1M1, APOA4, AQP9, ARIH2, ASPNAT, ATP1B3, ATP8B4, AXIN1, BAG4, BCL9, BEST3, BIRC3, BMP2K, BRCA1, BUD23, C1QBP, CACNB1, CACNG4, CALCRL, CD74, CD9, CHMP5, CHRAC1, CHRNA5, CHST5, CHST9, CLTCL1, COL7A1, CPS1, CRMP1, CTNS, CTTN, CYP46A1, CYTH3, DDX11, DGKZ, DLG1, DLG4, DLX2, DRC3, DRD2, EGLN1, EHD3, EIF3I, ENAH, EP300, EPS15, ERRFI1, EYA4, FERMT2, FHIP1B, FOLR3, FOXP1, FSCN1, FZD2, GAB1, GABRA1, GABRG2, GABRR1, GAS1, GJC1, GLRA3, GOLGA2, GOSR2, GPC1, GPLD1, GRM5, H3-5, HDAC4, HGF, HSF1, IFT57, IGF1, IL1B, IMPDH2, INPP5K, INSR, JMJD6, KAT6B, KBTBD11, KCNK1, KDELR3, KIF2A, KIF3B, KRT17, LEF1, LHX2, LIFR, LSM4, MAP3K1, MAP4, MAPT, MCCC1, METTL2A, MLXIPL, MTHFD1L, MYC, MYH7, MYH9, MYOC, MYOCD, NDE1, NEK4, NEURL1, NEUROD4, NGEF, NOX4, NR2C1, NTSR1, NUS1, OGFOD1, OS9, OSBPL7, P3H4, PABPC1, PALD1, PDE1B, PDE4D, PDE6B, PDIA2, PFKP, PFN2, PGGT1B, PGLYRP1, PHF20, PHF24, PIAS2, PIK3CA, PIKFYVE, PINX1, PLA2G10, PLEKHM2, PLK3, POLE2, POLR1A, POP5, POU1F1, PPFIA3, PRKCQ, PRSS8, PSMA4, RAB21, RAB7A, RABEP1, RABL2B, RAD51, RANBP9, RAPGEF2, RHOA, RIF1, RPL5, RPS3, RSBN1, RTKN, RTN4R, SASH1, SCNN1A, SERPINA1, SESN1, SLAMF1, SLC1A5, SLC2A1, SMARCC1, SNAPC1, SPA17, SPATA20, STIMATE, STRA6, STX1B, SUMO1, SYNJ1, SYT1, TAF12, TAS2R5, TAS2R7, TFDP2, THOC3, TIMP2, TMOD2, TMOD3, TPR, TRAK2, TSG101, TUSC2, TUSC3, TWIST1, TXN2, TXNDC9, UNG, USP14, VDAC1, VIM, WASF2, WDPCP, YBX1, ZNF473, ZNRF1

Column: NIHMS1554664-supplement-Sup_DataSet_6.xlsx-GO_Neuron_ASD-Unnamed_16
Genes (200): ABHD5, ACADM, ACOX3, ACTB, ACVR2B, ADCY7, ADD1, ADGRB1, ADIPOR2, ADRA1A, AMPH, ANK1, AREG, ARFGAP1, ARHGEF7, ARID4A, ARSB, ATF4, ATG5, ATP2C1, AVIL, BAX, BCAR1, BPNT2, BTBD16, CAMK2A, CASC3, CCR6, CD48, CD9, CDC50A, CDK5RAP1, CDK6, CHRNA5, CHRNB1, CHRNB4, CNTN1, CRMP1, CTTN, CYBA, DAB2IP, DAPP1, DAZL, DBN1, DGKE, DLG1, DLL4, DNAJC25, EDN1, EFL1, EIF2B3, EIF5A, ERCC8, ERO1A, ERRFI1, EXOSC5, FAM13B, FASTKD5, FIG4, FSD1, FYN, GAB2, GABRA6, GBF1, GEM, GOLGA2, GORASP1, GPR156, GSR, H1-0, HIVEP3, HSF1, HSF4, ID2, IFT54, IMPA2, ING3, INPP5A, INPP5K, ITGA4, KCNAB2, KCNK13, KCTD2, KIF17, KIFAP3, KL, KLC3, LEF1, LILRB2, LIN7A, MACO1, MAP1A, MAPK1, MAPT, MASP2, MBD3, MDM2, MIS18A, MKKS, MSMO1, MTIF2, MTRR, NDE1, NDST4, NF2, NISCH, NMT1, NOTCH1, NR1H4, NRP1, NSFL1C, NTSR1, NUCKS1, NUFIP1, OSBPL7, OTX1, P2RX4, P4HA3, PDCD6, PDE11A, PDILT, PDPR, PGGT1B, PIN1, PKM, PKN1, PLK3, PLOD1, PML, POLD2, POLI, POPDC1, POU2F2, PPP1R3B, PPP3CB, PRDX1, PREX2, PRKCD, PRSS21, PTPN23, PTPN6, PXYLP1, RAB21, RAB7A, RB1CC1, RHOA, RNF19A, RP1L1, RPL26L1, RPS24, RPS6KB1, RTN4R, RYR2, SCAP, SCN5A, SDK2, SGIP1, SH3GL3, SLC11A1, SLC1A1, SLC23A2, SLC25A21, SLC9A1, SMARCA2, SMURF2, SNRPB, SNRPG, SNW1, SNX6, SPEN, SQLE, SRI, ST3GAL4, ST3GAL6, SULT2B1, SYNE2, TACR1, TAF1L, TAL1, TAS2R16, TAS2R9, TFRC, THOC5, THRAP3, TIMP2, TJP2, TNFRSF1A, TP53INP2, TRIM28, TRMT10C, TRMT2A, TRPC7, UBE2H, UNCX, USP10, USP19, USP28, USP33, WASF2, YOD1

Column: NIHMS1554664-supplement-Sup_DataSet_6.xlsx-GO_Neuron_ASD-Unnamed_17
Genes (194): ABCC3, ACTB, ACVR1, ADD1, ADRA1A, APOB, ARAP2, ATG2B, ATG9B, ATM, ATP1A2, BMPR1A, BRCA1, CA6, CACNA1S, CAMSAP3, CASR, CD4, CDC14B, CETP, CHRNB1, CLCA2, CLTC, CNGB1, COA8, COPE, CRMP1, CRY1, CTSC, CTTN, CUL3, CYP3A5, DGKI, DHX30, DLD, DNM2, DNMT1, DNTT, EED, EGF, EIF2AK1, EIF3L, ELOVL5, EPHB1, EPO, ERLIN1, ESRRB, ETV2, FKBP6, FLNC, FOXP1, FOXP2, GABBR2, GABRA5, GABRB2, GCH1, GLRX3, GNAS, GORASP1, GTF2F1, GUCA1C, H3-3A, HDAC4, HEXB, ICAM2, IFT46, IFT81, IFT88, IL1B, INPP5E, INTS13, ITGA4, ITIH3, KARS1, KAT6A, KBTBD3, KCNJ2, KCNK5, KCNQ2, KIFAP3, KLB, KLRD1, LEF1, LYPLA2, MAPK1, MAPT, MBD3, MBIP, MLXIPL, MNT, MOCS1, MRC2, MSX1, MTIF2, MTMR4, MTMR6, MTOR, MUSK, NCKAP1L, NDST1, NDST3, NEDD4L, NIT2, NOS1, NSFL1C, NUBP1, OGFOD1, PABPN1, PAFAH1B1, PALMD, PDE10A, PDE1B, PDE7B, PELI1, PIAS1, PICALM, PIK3C3, PIK3CB, PIKFYVE, PIN1, PKHD1, PLCL1, PLEKHB2, PLK3, PLSCR4, POLG2, POLR2D, PPARGC1A, PPIL6, PPP1R12B, PPP1R13L, PRKAR1A, PRPF6, PTAR1, PTBP2, PUM2, PYGM, RAB3GAP1, RABGAP1, RANBP3, RBBP6, RDX, RNMT, ROBO1, RORB, RPP25, RRAD, RYR2, SAMD4A, SATB2, SEZ6, SH3BP1, SH3BP4, SH3BP5, SH3GL2, SLC26A6, SLC38A1, SLC9A1, SNX9, SPI1, SPRED1, SRPK1, STAC3, STX1A, STYK1, SYNJ1, TAB1, TAS2R3, TBXAS1, TCF7, TENM2, TFB1M, TNFRSF11A, TNFRSF9, TNIP3, TNR, TOE1, TPX2, TRIM58, TUT7, TWIST1, UBR3, USP10, USP31, USP36, USP7, VILL, VIPAS39, VPS13C, VPS35, WDPCP, WIPI1, WNT5A, YWHAE

Column: NIHMS1554664-supplement-Sup_DataSet_6.xlsx-GO_Neuron_ASD-Unnamed_18
Genes (185): ACOT7, ACVR1, ACVR2A, ADD2, ADORA2A, ALOX5, ANAPC4, ANLN, ANXA1, ARHGAP27, ARMC8, ASB10, ATF5, ATM, ATP10B, ATP6V0A1, B4GALT1, BEND6, CACNA1A, CACNB3, CAMKMT, CAPZB, CBL, CCNE1, CD1D, CELF3, CHRNG, CKS2, CLCN3, CNR1, COASY, COL7A1, CRB2, CYB5R3, CYLD, CYP1A1, DCLK2, DEPDC1B, DERL1, DLD, DNAH8, DNAJC25, DNM2, DUSP12, DYNC1I2, EGFLAM, EIF2B5, EIF3L, EPM2A, ERCC2, ERCC8, FBL, FBXW7, FECH, FGF4, FLVCR1, FNBP1L, FNTB, FSTL4, FYN, FZD2, GABRD, GBF1, GLRA1, GNA15, GNAT2, GPS2, GRAP2, GRHL2, GRHPR, GTPBP1, H3-4, HDAC9, HOXD10, HSF1, IFT54, INPP5E, ITGA4, KAT6A, KCNK9, KCNQ2, KDM2B, KDM4C, KIF20A, KLHDC8B, KLHL12, KMT2A, LRRC7, LSM11, LYPLA2, MAEA, MAPK14, MAPKAP1, MCOLN3, MED24, MNAT1, MOCS2, MOGS, MRPL43, MTOR, NCOA1, NDST3, NFKB1, NGFR, NKX6-2, NOS1, NOX4, NR1H4, NRP2, NT5C, OAS1, OTUB2, OVGP1, P2RX7, PANK2, PATL1, PCBD2, PCNA, PCYOX1, PDE3A, PDE4D, PDIA2, PDPK1, PICALM, PIK3R3, PIWIL2, PKIB, PLA2R1, PLOD2, POLDIP3, POLE4, POLR2F, PPP1R1B, PPP2R2D, PRSS8, PSEN1, RAE1, RALBP1, RAP1GAP, RDX, RIF1, RNH1, RORA, RPA3, SARS1, SCMH1, SERINC1, SERPINE1, SHISA9, SLC6A4, SLC9B2, SMARCE1, SNRNP40, SNX29, SORBS1, SPHK1, SREBF1, SRPK2, STYX, SUN2, SYNJ1, TAF4, TAS2R4, TBX21, TBXT, TMOD2, TNKS, TNNC1, TP53BP1, TP53INP2, TRIM28, TRIO, TRIOBP, TRPM4, TSPAN9, TTYH2, TYRO3, USP13, USP42, VPS25, VPS35, VRK1, WASL, WDR35, ZP4

Column: NIHMS1554664-supplement-Sup_DataSet_6.xlsx-GO_Neuron_ASD-Unnamed_19
Genes (180): ABCC2, ABCG5, ABHD5, ACTN2, ADAMTS1, ADCY4, ADD1, ADRA1A, ALDH1L2, ANXA1, ARAP3, ARID4B, ASAP1, ATG16L1, ATP12A, ATP8A1, ATXN3, B4GALT1, BCL11A, CACNG5, CAMSAP3, CAPZB, CBLC, CCNA1, CD1A, CELF1, CERKL, CHRNB4, CHRND, CITED2, COPA, CTDP1, DAB2IP, DDX21, DDX5, DERA, DSC2, DSP, DTNBP1, EGFLAM, EIF3D, ELOVL5, ERCC1, ETV5, FCGR2B, FGF18, FHOD3, FMO2, FOXP1, FSCN3, GABARAPL2, GABRA6, GABRR1, GAK, GATA3, GATB, GDPD5, GLI2, GLRA3, GNAS, GORASP1, GPR35, GPRC5A, GREM1, GRHL2, HDAC4, HGF, HSF1, ID4, IFT172, IFT43, IGF1, ITGA4, JAK2, JMJD6, KCNK3, KCNQ1, KIF14, KIF3C, KLC1, KLHL32, KLHL35, LIN7C, LRCH1, LRP2, LTF, LTK, MARCHF1, MASTL, MEF2C, MTHFD1, NANS, NDST1, NDST2, NDUFS8, NEBL, NEDD4L, NFATC2, NME6, NMT2, NRP1, NSUN2, NUCKS1, NUFIP1, NUP93, P3H2, PBX1, PDE4B, PDGFB, PDILT, PHLPP1, PIK3CA, PIN1, PLA2G6, PLAUR, POLD2, PPARGC1A, PPIA, PPM1G, PPP5C, PREX2, PRKAA1, PRKAR2A, PSD, PTEN, PTGS2, QPCT, QSOX1, RAB3A, RABL2B, RAC1, RAE1, RAP1GAP, RASL10A, RNF31, RTN4R, RTP4, RUVBL1, SC5D, SCD, SEMA4D, SEZ6, SFRP4, SHANK2, SIRT1, SLBP, SLC1A4, SLC26A8, SLC34A1, SLC8A2, SLC9A1, SNRPF, SNX4, SOX10, SPEF1, SPTBN5, SRF, SSH1, SST, ST3GAL5, STAM2, STYK1, SYNJ1, TAF8, TAS2R5, TENT4B, TNK2, TNPO3, TRDMT1, TRIM28, TRIM8, U2AF2, UBE2B, UBE2J1, UNC13A, USP33, USP5, VRK1, WIPI1, XRCC5

Column: NIHMS1554664-supplement-Sup_DataSet_6.xlsx-GO_Neuron_ASD-Unnamed_20
Genes (172): ABCA7, ACP5, ACTL6B, ADCY3, ALKBH5, ANAPC4, ANKRD54, APOBEC1, ARAP2, ARHGAP9, ARHGEF7, ATP8B3, BAX, BCL6, BIRC3, BRCA1, C1QTNF3, CACNA1A, CACNG4, CAPN3, CASC3, CBFA2T2, CD74, CDK13, CDK5RAP1, CDK9, CDON, CHEK2, CHMP4B, CHST14, CIT, CLDN1, CLDN17, CNGA4, CRTAP, CTTN, CYP4A11, CYRIB, DAPK2, DCN, DCUN1D2, DLG5, DLL1, DMRT3, DNM2, DNMT3B, EGLN2, EGR2, EHD3, EIF5, ELP2, ENKUR, ENO1, EPB42, ERRFI1, EXOC1, FBXO7, FGF17, FN1, FOXN1, FTL, FTSJ3, GABRA6, GABRB2, GABRG2, GAD1, GATA3, GATA4, GK5, GNA15, GNAI3, GTF2B, H3C13, HAS3, HCN4, HEY1, HHEX, IFT81, IGF1, IMPDH2, ISG20, ITGA8, KBTBD12, KCNH2, KCNJ1, KCNK7, KIF25, KL, KMT2C, LGALS1, MAEA, MAP2K5, MAP4, MAPK3, MAST2, MEF2A, METTL1, METTL2A, MKNK1, MSX2, MTHFS, MTOR, MVK, NCOA1, NDUFS7, NFKB2, NIN, NR1H4, NRP2, OR56A1, OR7A10, P4HA2, PBX1, PDE2A, PDE6G, PHF24, PIN1, PIP, PML, POLB, POLK, POLRMT, PPARGC1A, PPP1R3C, PREX2, PRKAR2A, PRKCH, PRODH, PRRT2, PSEN1, PSMG1, PTEN, RAB21, RAB3GAP1, RAB7A, RAN, RB1, RBPJ, RFC5, RGS2, RHOA, RIF1, SNAI2, SNX24, SPON2, SPRY2, SSH1, ST6GALNAC5, STRA6, STXBP4, SUN1, SUPT20H, SYNJ1, TCF20, TECR, TENT2, THY1, TIGAR, TMEM115, TMOD3, TNFAIP6, TRAK2, TRPV4, TSPO, TULP3, TXNDC12, TXNL4B, TYMP, USP4, WAPL, WHAMM, YBX3

Column: NIHMS1554664-supplement-Sup_DataSet_6.xlsx-GO_Neuron_ASD-Unnamed_21
Genes (170): ABCC1, ABTB1, ACAT1, ACVR2A, ADORA2A, AGAP2, AICDA, ALAS1, ALKBH5, ANK2, ANXA1, APOE, ARHGAP5, ATP6V0A1, ATP8A2, AZGP1, BBS5, BRCA1, BRD4, CACNA1S, CACNG7, CAPN1, CARD11, CD8A, CDK13, CFHR2, CHRNA3, CIZ1, CLCN2, CLIC6, CORO1C, CPS1, CPSF2, CTTN, CUL1, CYB5R3, CYP27B1, CYTL1, DAB2IP, DDX25, DGKA, DLG4, DNAJC3, DNM2, DST, EEF1A2, EIF5, EPHA2, EPS15, EPS15L1, FCN2, FETUB, FGFR4, FOXP1, FPGS, GABRB2, GABRR1, GFER, GK2, GOPC, GRK1, GSTP1, GTF2A2, H2BC21, HBQ1, HDAC7, HIPK2, HMOX1, HSF1, IFT25, IKBKB, INHBA, INPP5B, IPO5, ITGB5, KCNK4, KCNMA1, KCNN2, KLB, KLC1, KLHL27, KMO, L3MBTL3, LAMB2, LARP1, LEF1, MAD2L2, MAN1C1, MAP3K12, MAPT, MATR3, METTL3, MFHAS1, MRE11, MRPS24, MTMR2, MTREX, MYH15, MYH9, MYNN, MYO15A, MYO1B, NEK4, NF2, NFATC4, NFKBIA, NGEF, NME8, NOG, NOP2, NR1H4, NUP93, OR5T1, OR7C2, PACSIN3, PDE7A, PFKM, PGM1, PHF23, PIK3C3, PITX1, PKN1, PKP2, PLEKHA1, POLM, POLR2F, POPDC3, PPP3CC, PSME4, PTGS1, RAE1, RANBP3, RGS4, RHOA, SDHB, SH3GLB1, SHQ1, SLC25A1, SMARCA2, SNRNP35, SNX5, SPOCK3, SPTBN1, STRA6, STX2, TAF1C, TCN1, TMED5, TMEM230, TMOD2, TMOD3, TNK2, TNR, TOX4, TP63, TRMT2A, TTC21B, TWF1, UBE2E2, UBR1, UBR2, UCHL3, UNC13A, USP28, VIM, VPS33B, WDTC1, XRCC6, XYLT1, ZFYVE28

Column: NIHMS1554664-supplement-Sup_DataSet_6.xlsx-GO_Neuron_ASD-Unnamed_22
Genes (162): AAAS, ABCC10, ADCY10, ADRA1A, AGO2, ALKBH1, ARHGAP5, ASPM, ATM, ATP2C2, ATP6V1H, ATP8B2, BCL11A, BEST1, CABYR, CACNA1C, CACNA1S, CALCOCO1, CANT1, CARMIL2, CAVIN2, CCDC47, CCM2L, CEMIP, CHRNB2, CLDN18, CPEB2, CUBN, DAB2IP, DCAF1, DGKQ, DLK2, DNM1L, DUSP12, EEF1D, EEF2K, EIF4B, EPHB1, EXOSC10, FGF19, FNIP2, FOXRED2, FTL, GABRA2, GATA4, GGH, GLRA1, GMEB2, GSK3B, GSTZ1, HCN4, HIP1R, HMOX1, HOMER3, HRG, HSF2, ID2, ID4, IDH1, IFT22, KCNAB2, KCNK12, KCNK2, KDM3A, KIF1C, KIF3C, KIF9, KITLG, KLB, KLHL14, KRAS, LEF1, LIAS, LMOD3, LRP1, MAML1, MARCO, MEGF10, MOCOS, MTMR2, MTREX, MYH7, MYO1A, NACA, NCKIPSD, NOS1, NPAT, NR1H3, NR1H4, NRP1, NRXN3, NSUN4, NUP98, OR56A4, OR7C1, OTX2, PATL1, PDIA2, PHC3, PICK1, PIGR, PIK3R2, PLCB1, PLCG1, PLEK, PLTP, PML, POLN, POLR3H, POU3F3, PPP3CB, PRDM6, PSEN1, RBFOX2, RBL1, RC3H2, RCSD1, RNASET2, RNPC3, RPA2, RPAP2, RPH3A, RPS19, RPS3, SACM1L, SH3GLB1, SLC36A1, SMARCD3, SMPD3, SMYD3, SNAP91, SNX10, SNX6, SOCS5, SOX10, SPA17, ST3GAL3, STAMBP, SUMO1, TAF4B, TCF3, TDRD1, TIGAR, TNPO1, TP53INP2, TRIO, TRIOBP, TRIT1, TUBB1, TXNDC17, TYRO3, UBR5, UFD1, UGGT1, UNC13A, USP7, VAMP8, VCP, VDR, VIM, VPS35, YBX1

Column: NIHMS1554664-supplement-Sup_DataSet_6.xlsx-GO_Neuron_ASD-Unnamed_23
Genes (161): ABCA7, ABCC4, ACACB, ACO1, ACP5, ACTB, ADM, ADRB1, AKT3, ALKBH1, ANKRD54, ANO7, ARF3, ARHGEF2, ARHGEF5, ARPC5, ARRB1, ASPM, ATF6, ATIC, ATP2C2, BACH1, BAG4, BAX, C1QTNF3, C8B, CACNG1, CATSPERG, CCNA2, CCNE1, CD44, CD8B, CHRND, CLIC4, CXADR, CYP46A1, DAB2IP, DAG1, DDRGK1, DLG4, DNAH5, DOT1L, DRD4, EGFL7, EIF3C, EIF3E, ELOB, ELOVL5, EPB41L5, ETHE1, FBL, FBXW8, FERMT2, FGF18, FRS2, GABRR1, GAL3ST3, GOLGA2, GPX1, GTF3C5, H3-5, HCN3, HEXIM1, HK1, HMGCS1, HSPB1, ICAM1, IFT172, IGSF9B, IL7R, ILF2, ILKAP, ITPKC, KDM5B, KIF16B, KIF1A, KIF3C, KLHL9, LGALS1, LMAN1L, LMO4, LMOD2, LSM1, MACROH2A1, MAP2K5, MAPK8, MINDY2, MLYCD, MTG2, MTHFD1, MYBBP1A, MYH7, MYL9, MYO1G, MYOG, NECAP1, NRCAM, NSMAF, NTSR1, NUDT21, NXNL2, OGFOD1, OR1E2, P4HB, PARK7, PICK1, PIK3CB, PLCL2, PLXNB1, PNPO, PPP3CA, PRKACA, PRKCD, PSD, PSEN1, RAB10, RAB11FIP4, RAC2, REST, RHOA, RNF14, RNF4, RPL18, RTP3, SCNN1B, SH3BP5L, SLC7A10, SLC9A1, SNAP29, SNCA, SNX1, SNX33, SOX6, SOX9, SP100, SPI1, SQLE, SRD5A3, SRSF9, STXBP1, SUMO2, SYT1, TAB1, TBC1D22A, TBPL1, TGFB1, TMEM33, TNFRSF1B, TNFSF11, TP53, TRIM25, TRIOBP, TRMT1L, TUBB1, UBA7, UNC13A, USP14, VPS25, WDR37, XBP1, XRCC5

Column: NIHMS1554664-supplement-Sup_DataSet_6.xlsx-GO_Neuron_ASD-Unnamed_24
Genes (158): ACOD1, ACSBG1, ACTA1, ACTR5, ACVR1B, ADD1, ADORA2A, AJUBA, ALDH1L1, ALOX5, ANO4, ANXA1, APOBEC3H, ARFRP1, ARHGAP28, ARID4A, ARIH2, ASPH, ATG16L1, ATM, BIRC3, CAPN3, CAPZA3, CDA, CECR2, CHMP4A, CHRNA3, CHRNB2, CLEC7A, CLSTN3, CNBD2, CPEB3, CYLD, DCUN1D4, DGAT2, DNM2, DYNC2LI1, DYNLL1, EFL1, EIF3J, EIF4EBP1, EP300, EP400, EPHB1, ERCC2, ETF1, EVI5, FGF17, FGF6, FOLR1, FZD5, GABRA5, GABRG1, GAL3ST1, GAR1, GDI2, GFI1, GLI2, GNAI3, GNL3, GRB2, GSK3B, GSR, GTF2H2, H1-0, HAS1, HMGCR, HS6ST3, HSF1, HYAL2, IBSP, ITGA10, ITGB1BP1, KARS1, KBTBD13, KCNH4, KCNK2, KIF13A, LEF1, LPAR3, LPO, MAPT, MCF2L2, METTL22, MOCS1, MRI1, MTG2, MTMR3, MTOR, MTREX, MYH10, MYL12A, MYL2, MYLK, MYO10, MYO15A, NCOA1, NEK6, NFATC4, NPR1, NSD2, NUP43, OXT, P3H2, PDCD6IP, PDIA6, PDLIM1, PHB2, PICK1, PIN1, PKN1, PLOD3, POLG, POLI, POLK, POLR2B, PPA2, PPP3CB, PREX2, PROC, PRRT2, PTH, PTPN2, PTTG2, RDX, RINT1, RNF126, ROCK1, RPL5, SART3, SERINC3, SEZ6, SHC3, SIPA1L3, SIRT1, SLC7A7, SLC9A1, SLC9B1, SNRPD1, SPRY2, SYT4, TAB2, TAS2R16, TCIM, TF, TIGAR, TM9SF1, TRMT13, TTC28, UBE2B, UFL1, USP6, VEZT, WDPCP, WIPI1, WNK4, YTHDC2, ZPR1

Column: NIHMS1554664-supplement-Sup_DataSet_6.xlsx-GO_Neuron_ASD-Unnamed_25
Genes (154): ADCY8, APOD, ARFRP1, ARHGAP31, ASCC2, ATP6V1H, ATXN1, BBS4, BBS5, BEST3, BIRC2, C12orf57, CA6, CACNB3, CD209, CDHR5, CEACAM5, CHEK1, CHMP5, CHMP6, CILK1, CITED2, CLCNKA, CLDN17, COG3, CRMP1, CTNNA2, CYP2D6, DAB2IP, DDX20, DGKI, E2F7, EDNRB, EGLN2, EIF3E, ELAVL1, EPHB2, ERH, EXOC1, FCN1, FCRL6, FGFR4, GABRB1, GABRB2, GAL, GATA2, GCDH, GCKR, GPI, H3C14, HDAC4, HLTF, HMGXB4, HNF4A, IGF1, IL6ST, IQGAP2, ISL1, ITPK1, KCNK6, KDM3B, KDM4C, KIF23, KIRREL1, KITLG, KLHDC8B, KLHL41, LAMB2, LGMN, LILRB4, LIPG, LRRD1, MAP1LC3A, MBIP, MEGF10, MEN1, MGAT3, MORC1, MRM2, MRTO4, MTOR, MYH7, MYLK2, NAT8, NCOA3, NFKB1, NPAS2, NR1H3, NUP98, OGN, OPRK1, OPRM1, ORC1, OSCAR, OSMR, PDE4B, PGM1, PIAS1, PML, POLR1A, PPARGC1A, PPAT, PPP3CA, PRIM2, PRKCD, PTCH2, PTPN11, PTPRC, PTS, RAC1, RAMAC, RASGRF1, RASGRP1, RASL12, REM1, RHOA, RPAP1, RPS6KB1, SCAP, SESN2, SLC38A2, SLC9B2, SNU13, SNX13, SPOCK3, STX1A, SUN2, SV2A, SYNJ1, TAF5, TAS2R1, TEK, TF, THRAP3, TNK2, TPX2, TRIM28, TRPV4, TWF2, TWIST1, UNC13A, USP33, USP36, USP37, VCAN, VCL, VIL1, VNN1, WDR19, WFDC1, WRNIP1, XBP1, XKR8, ZNF638

Column: NIHMS1554664-supplement-Sup_DataSet_6.xlsx-GO_Neuron_ASD-Unnamed_26
Genes (151): ADCY9, AHCYL2, AKT2, ANO10, ARHGEF5, ARIH2, ARSA, ATG5, ATP1A2, ATP2B4, B4GALT1, BLOC1S2, BMPR2, C1QBP, CANT1, CATSPERD, CD74, CDK9, CDKN1A, CDT1, CEMIP, CHFR, CHRAC1, CLCNKA, CST2, CYP26A1, DDHD2, DHX29, DLX5, DRD2, DRD4, DUS4L, EDC3, EEF1D, EGF, EMG1, ENTPD2, FERMT2, FGF3, FGFR4, FOXF1, FZD5, GABRB2, GABRD, GABRG2, GCKR, GLI2, GNAO1, GNAT2, GORASP1, GTF2E1, H2BC18, HCN2, HMGA2, HMOX1, HOOK2, HTR4, HYAL2, IFT54, IPO5, IQGAP1, ITCH, JMJD6, JUP, KDM4B, KIF11, KIF2A, KIF3B, KLHL32, KLRC2, KRAS, MAML1, MAPK10, MAPKAPK5, ME1, MEFV, MPDU1, MT3, MTMR6, MUTYH, MYL12A, MYO1G, NCOA3, NEFH, NFATC4, NFKB1, NOP58, NR5A1, NSUN2, NUP107, NUP133, NUP98, P2RX7, PARD3, PCMT1, PDCD6, PDE2A, PDHX, PDP1, PEAR1, PHYH, PIK3CG, PLEK, PLEK2, PLSCR2, POLE3, POPDC1, PRKCH, PRMT5, PSD, PSME1, PTK2B, QDPR, RAB1A, RAB3A, RAD54L, RASL12, RBBP8, RFC2, RHOA, RPL23, RPS19, SAMHD1, SART3, SERPINH1, SHOX2, SLC34A1, SLC3A1, SMARCA4, SOCS4, SOX10, SPIRE1, SPRED1, STAB2, STXBP1, SUMO1, SYNJ1, TIMP2, TMOD2, TNKS, TUBB4B, UBE2G1, UBXN10, USP20, USP5, VCL, VNN2, WASL, WDPCP, YY1, ZBTB1

Column: NIHMS1554664-supplement-Sup_DataSet_6.xlsx-GO_Neuron_ASD-Unnamed_27
Genes (147): ABCA2, ABCC2, ACP5, ACR, ACTN2, ACTR5, ACVR2B, ADCY1, ADNP, AGT, ALKBH1, ALOX12, AP1S1, BAG4, BAZ2A, BCAS3, BCL3, BCL9, BEST1, BMP4, CACNA1I, CASR, CATSPERE, CBLC, CDA, CDH1, CDKN2D, CENPE, CHFR, CHMP4B, CLCN1, CNTNAP4, COQ9, CST1, CTDSP1, CYP24A1, DAD1, DAO, DCTN3, DMRT1, DTX1, E2F6, EEF1E1, EIF3B, EIF4G2, ELOVL3, FBXW11, FGF19, FOXP2, FSCN3, GABRB3, GAN, GART, GNAO1, GNAS, GPR35, H2AZ2, HP, HSF1, HSPB1, IFT122, IFT52, ING3, ISCU, ITK, JPH1, JPH2, KCNAB2, KDR, KEAP1, KIF11, KLF1, KLF4, KLHL41, KLRK1, LAPTM4B, LILRA2, LY96, MAPT, MEFV, MPPE1, MTMR2, MYO9B, NAP1L4, NCKAP1, NCOR2, NFKBIA, NOS1, NOX4, NPAS2, NRP1, NSFL1C, ORAI2, PCCB, PIK3CA, PIK3R4, PLA2G10, PLXNA2, POLR1G, POLR2I, POR, POU3F3, PPP2R5A, PRIMPOL, PRKCA, PRKCD, PTK2B, RAB3A, RAD51, RASA1, RHEB, RHOA, RNF8, RTP4, RUVBL2, SCD, SERPINA1, SHOX2, SIKE1, SLC25A38, SLC27A6, SLC39A6, SNAP23, SNCA, SNRPB, SOBP, SOX30, SPO11, SQOR, STAP1, SYNGR1, TAF6L, TBC1D1, TBXAS1, TRAK2, TRMT5, TRPS1, TTBK2, UGDH, USP13, USP19, USP36, USP8, VPS18, VPS35, VRK1, ZGPAT

Column: NIHMS1554664-supplement-Sup_DataSet_6.xlsx-GO_Neuron_ASD-Unnamed_28
Genes (143): ACAD10, ACTA1, ADAM28, ADCYAP1, AJUBA, ALDH18A1, ALOX12, AMPH, AP1B1, APEX1, APOBEC3A, APOE, APP, ASAP1, ATF6, ATP1B3, BAX, C6, CAMK2G, CATSPER4, CDH1, CENPE, CHRNB1, CLIC4, CTNNA3, CUBN, CYGB, CYLD, CYP2D6, DERL1, DNAJB6, DNASE2, DNM1, DRD2, EFEMP1, EGFR, EIF4H, EIF5A, ERCC3, EVI5, FAF2, FAM76B, FBL, FRS2, FTCD, FZD5, GABRG3, GDPD3, GNA11, GRWD1, GSDMD, GTPBP10, HEATR1, HIPK4, IARS2, IREB2, KATNAL1, KCNA7, KCNAB2, KDM3A, KIF21A, KIF3B, KIR2DL3, KRAS, KYNU, LZTS1, MAEA, MAP2K6, MBD3, MCF2L2, METTL16, MRM2, MTOR, MYL7, MYO15A, NDE1, NFATC4, NFKBIE, NFYC, NR1H3, OGFOD2, OR1J1, OXT, P2RX7, PANK3, PASK, PCID2, PDCD6, PDE5A, PDE7B, PIAS2, PLCL2, PLXDC1, PLXNB1, PMM1, POLL, POLN, POLQ, POLR1F, PPARGC1A, PPP3CA, PRPSAP1, PTGS2, PUM2, PVALB, RACK1, RAN, RAP1GAP, RC3H2, RDX, REC8, RFT1, RFXANK, RPS19, RPS23, RRM2, RTP1, SALL1, SEMA4D, SLC22A7, SLC26A6, SLC2A1, SLC9A1, SNAI2, SOS1, SOX7, SOX9, SPRED1, ST3GAL4, STAC3, SUN2, SUOX, TBC1D17, TGFBR3, TLR9, TMEM165, TNC, TNR, TTC21A, USP19, USP3, USP7, WHAMM

Column: NIHMS1554664-supplement-Sup_DataSet_6.xlsx-GO_Neuron_ASD-Unnamed_29
Genes (135): ABCA1, ACADL, ACP4, ACSL3, ADNP, AHR, AP3B2, APOBEC3F, ARCN1, ARRB2, ASH1L, AVIL, BCAT1, BCL11A, BMAL1, BRD1, BSN, CAMK2A, CAPG, CASQ1, CATSPERZ, CBLN1, CEP43, CHRAC1, CLCA2, CLCNKA, CPS1, CRIPT, CTNNA1, CYP46A1, DAG1, DNAJA2, DRD4, DSE, EED, EEF1AKMT3, EFTUD2, EIF3A, FGD2, FGFR1, FNDC3A, GABRA5, GATA3, GNPNAT1, GNPTG, GOLGA2, GRB2, GRIN2D, GSDME, GTF2A1, GTSE1, HGD, IFT140, JADE1, JAK3, KIF1B, KIF2C, KLF11, LCP2, LGMN, LHFPL2, LLGL2, LPXN, LYRM1, MAPT, MAS1, METTL4, MIOX, MOCS2, MTHFD2L, MTOR, MTR, MYL7, MYO15A, NACA, NEFH, NFE2L2, NFKB1, NGEF, NR3C1, NR4A3, NRGN, NSUN5, OR13C9, PABPC1, PAX8, PDE3A, PDPR, PLK4, PLPP1, PML, POLD2, POLH, PPM1J, PTPN3, PTPN6, PTPRJ, QARS1, RAB35, RB1, RHEB, RIOK2, ROCK2, RPA1, RPS6KA4, RSAD1, RTP5, SCFD1, SCN5A, SGCD, SHANK2, SHOX2, SLC43A1, SLC6A1, SMPD3, SNX5, SPRED1, SSBP1, STT3A, SUMO1, TBC1D12, TGFB3, TMED3, TMX1, TRAPPC3, TRIM28, TRIM32, TULP3, UBE2K, UIMC1, USP21, USP40, VMP1, YBX3, YTHDC2

Column: NIHMS1554664-supplement-Sup_DataSet_6.xlsx-GO_Neuron_ASD-Unnamed_30
Genes (131): AAK1, ACADM, ACO2, ADAP1, ADCY6, ADORA1, AMBRA1, APOA5, APOB, ARFGAP2, ARFGEF1, ATP1A3, ATP1B3, ATP9A, ATP9B, ATXN7L3, AUP1, BRIP1, CACNG7, CAMK2A, CBFA2T2, CCM2L, CD40, CDADC1, CHD5, CHEK2, CNR2, CPEB3, CPPED1, CTNNA1, CUEDC2, DHCR24, DLD, DNM1, DNMT3B, DNTT, EIF2B3, ENAH, EPHA4, ETV2, FZD2, GABRA1, GABRD, GCNT2, GLRA1, GNAI3, GOLGA2, GOPC, GPER1, GPX1, GRIP1, HINFP, HOOK2, HOXB5, HSPA5, IFT70B, ITCH, JADE1, KCNJ5, KDM3A, KIF3B, KIF5A, LHX3, LMOD2, MAP1A, MED1, MINDY1, MTRR, MYBL2, MYH7, MYH9, NFE2L2, NFKB1, OAT, ODF2L, OR1L4, PARP1, PCNA, PDLIM1, PIAS2, PIK3CA, PLEK, PLXNB1, PNPT1, POLD4, PPEF2, PRKCD, PRKG2, PSEN1, PTPN11, QARS1, RAB3A, RAC1, RACGAP1, RALB, RAN, RERGL, RGS1, RHOB, RNF8, ROBO1, RPL18, RTP2, SH3BGRL3, SLC25A32, SLC2A1, SLC35B3, SLC6A20, SLIT2, SNCA, SPG11, SPTB, TACR2, TAF3, TARBP1, TBC1D22A, THUMPD3, TIPIN, TK2, TNFRSF1A, TNIP3, TRIM24, TRIM28, TRPV4, UGGT1, VCAN, VILL, XYLB, ZDHHC8, ZFYVE28, ZP2

Column: NIHMS1554664-supplement-Sup_DataSet_6.xlsx-GO_Neuron_ASD-Unnamed_31
Genes (132): ABCC2, ACOT7, ACVRL1, ADGRB1, ADNP, AGAP3, AKR1A1, ALG10, ALKBH1, APOA4, ASB10, ATP2B1, BCAR1, BLOC1S6, BPNT2, CA4, CALCOCO2, CAMK2G, CAP2, CDK6, CLCN1, CTBP2, CTCF, CTSH, DNA2, DNM2, DRG2, E2F1, EIF4G2, ELOVL1, FGF3, FGF4, FGFR3, FOLR2, FYB1, GATA3, GATB, GDI2, GNB5, GREM2, HACE1, HSF1, HSPA5, ICAM1, IFT70A, IQGAP2, KDM4A, KDM6B, KIF20A, KIF26B, KLHL41, KMO, LIMA1, LPAR3, LRP1, LRP1B, MAPDA, MFAP2, MSMO1, MYO9B, MYOT, NBAS, NCS1, NEK6, NFKB1, NKX2-2, NPPA, NPY5R, NSUN4, NTHL1, OR4D1, OVOL2, PANK2, PDE4B, PIAS2, PLCG1, PLEKHA1, PML, POLE, POMZP3, PPARGC1A, PPP2R2B, PPP3CB, PRELID1, PRKAA1, PRKCB, PRMT2, PRRT2, PSD2, PSMC5, PSPC1, PTGES3, RAB23, RAB35, RAB3B, RAE1, RFC3, RHOA, RNMT, ROS1, RPE65, RYR2, SELENBP1, SERINC5, SEZ6L, SGIP1, SH3GLB1, SLF2, SNRPB, SOCS5, SORBS1, SPAG1, SPO11, SRI, STAR, STXBP3, TAF10, TAS2R50, TCOF1, TF, TFPT, THOC1, TNFAIP3, TRMO, TTYH2, TYMS, USP12, UST, WASF2, WASL, WDFY1, ZFYVE1

Column: NIHMS1554664-supplement-Sup_DataSet_6.xlsx-GO_Neuron_ASD-Unnamed_32
Genes (129): ACADM, ACP5, ACSM2B, ACTG2, ADAM2, ADGRF5, ADRA1A, APC2, APOC3, ARHGAP10, ARID4B, ATG16L1, ATG2B, ATP11B, BCAR1, CA7, CACNG4, CDK1, CDKAL1, CHEK2, CLTA, CMTR1, CPNE3, CTDSPL2, DAG1, DRD2, DSG2, EFTUD2, EMG1, ERCC4, FGFR1, FOXA1, FOXH1, GATA3, GBF1, GCLM, GLRA3, GNAT1, GPHRB, GSK3B, GTF2H3, HDAC5, HELZ2, HMCN2, HPS4, IFT54, IGF2BP2, IGSF22, IKBKB, IL2, INSR, INTS13, JAK2, KAT2B, KCNT1, KDM5B, KIF15, KLC3, KLK8, LCMT2, LIF, LMAN2, MAP3K20, MBTPS1, MEF2C, MFHAS1, MGAT5, MMACHC, MPG, MPL, MTMR9, MTOR, MYH9, NCK2, NEURL1, NFATC1, NLGN1, NPM2, NPS, NTSR1, NUP98, OAS3, OR5C1, OTUB2, PBX1, PCBD1, PDE2A, PDGFRB, PDIA2, PDIA6, PDPK1, PDS5A, PIK3CB, PIK3R4, POLG2, PPCS, PPM1L, PTPN2, PTPRN2, RAB21, RASD2, RASGRF1, RDX, REV1, RIF1, ROBO1, ROCK1, RPN2, SCD, SERP1, SIRT1, SLC19A2, SLC6A5, SMAD7, SPEF1, TBXAS1, TFDP1, TFRC, TLE5, TRIAP1, TRIM32, UCHL1, UCHL3, ULK3, UTRN, VPS4B, WASHC2C, YBX1, ZNHIT1

Column: NIHMS1554664-supplement-Sup_DataSet_6.xlsx-GO_Neuron_ASD-Unnamed_33
Genes (127): ABCA2, ABCD4, ABHD12, ABL1, ACAP1, ACSBG2, ACTG1, APOE, ARL6IP1, ARV1, ATP2B4, ATP9B, BAG4, CACNG1, CAMK2B, CHMP6, CHRNA3, CLEC4M, CLU, COMMD1, COQ6, CYBA, CYP2C9, DKKL1, DLG1, DNAJC27, DRD1, E2F4, EIF2B1, EPB41L2, EZH2, FA2H, FBXW8, FCGR2B, FOXJ1, GABRA6, GAL, GLI1, GPR160, GPX1, HOXB6, HYAL1, IFT54, IFT56, JPH3, KAT6A, KCNJ8, KIF27, KIF3B, KLF5, KLHL42, LIMA1, LPAR3, LRP1, LRRC8B, MAPT, MET, METTL16, MIOX, MPC1, MRPS34, MSH2, MTMR3, MVK, MYLK2, NLGN1, NME6, NR1H3, NRXN2, OAS2, OPTN, OR5F1, P3H1, PDE4A, PDE6D, PDE7A, PDYN, PFKP, PIP5K1A, PLCD3, POMC, PPM1K, PPP2CB, PPP3CA, PRIM2, PRKCA, PRKCB, RAC2, RAPH1, RASSF1, RERGL, ROCK1, SCN5A, SERP1, SH3PXD2A, SLC19A1, SLC43A2, SNX10, SOD1, SPATA22, SPO11, SPTBN5, ST3GAL2, SUMF1, TAF7, TARDBP, TAS2R13, TBP, TECR, TGS1, THAP1, TLR9, TNFSF11, TNNC1, TP53, TRAPPC12, TRIM24, TRIM28, TRIM32, TRIM59, TXNDC9, USP25, USP48, VAV3, WDR3, WNT4, XPO1

Column: NIHMS1554664-supplement-Sup_DataSet_6.xlsx-GO_Neuron_ASD-Unnamed_34
Genes (124): ACAA1, ACADS, ACO1, ACSS2, ACTN2, ALKBH8, ANO6, ARF6, ARSA, ATP2B4, ATP2C2, BRAP, BTG1, CARD9, CCT8L2, CHMP4B, CSPG5, CXCR4, CYP2C8, DAG1, DCT, DGKI, DGKQ, DHFR, DHODH, DSC2, DTL, EIF4G1, EIF4G3, ELAVL1, EPHB2, EPS15L1, ETHE1, EXOSC3, FERMT2, FMNL1, FZD5, GABRB2, GNAT3, GRB2, GSK3B, HAND1, HAND2, HSF1, HSPB1, IL1B, INHBB, KCNA1, KDM3B, KIF7, LLGL2, MACROD2, MAP3K7, MAPRE1, MCFD2, MGAT4B, MTHFD1L, MTRF1L, MYSM1, NCOA1, NLGN2, NOD1, NPTN, NSF, NSFL1C, NSUN5, NTSR1, NUBPL, OR8K1, PCID2, PCYOX1L, PDCD6, PFN1, PHKB, PHLDA3, PHPT1, PIAS1, PKM, PKP2, PLD3, PLK2, POPDC2, PPARD, PPM1M, PRMT7, PSME1, PTK2B, PYGB, RAB35, RAN, RASGRP2, RNF8, RORA, RPS16, RRAGC, SCP2, SIRT1, SIRT2, SLC25A1, SLC2A1, SLC3A2, SMARCD2, SNRPF, SOX6, SPAM1, SPTBN1, SRF, STAC3, SYNE2, TCEA1, TENT4A, TMED3, TMOD2, TMOD3, TNPO1, TRH, TRIM68, TYMS, USPL1, VWC2L, WDPCP, WDR18, YIPF1, YTHDC1

Column: NIHMS1554664-supplement-Sup_DataSet_6.xlsx-GO_Neuron_ASD-Unnamed_35
Genes (119): ABCA7, ABCC5, AGO2, AHI1, ANO9, APBA1, AVP, BCAT2, BECN1, BRD8, BRWD1, CALR, CASR, CCN5, CCNT2, CDC42, CDKN2A, CKS2, CLSPN, COG7, CYFIP2, CYP1A1, CYP3A5, DGAT2, DLG1, DMC1, DNTT, E2F5, EDN1, EPB41L5, EPHA4, F11R, FHOD3, FNDC4, FOXP1, GBP1, GCKR, GLRA1, GLRB, GRAP2, GSN, GSTZ1, GTF2E2, HACD3, HBS1L, HDAC4, HIP1, HOMER2, ICE2, IMPDH2, IST1, KARS1, KCNJ2, KCTD16, KDM5B, KHDRBS1, KIF14, KIF5B, KIFC2, KIT, LPIN1, LSM1, MAEA, MAP1LC3A, MDM2, MECOM, MSX1, MTOR, MTRR, MYH14, NACA, NDC1, NDUFS2, NF2, NOS3, NPPA, NRG3, NTSR1, OPRM1, OR5M9, P4HA1, PDE4C, PDGFRA, PDP1, PFKP, PKP2, PML, PPIE, PPT1, PTGES2, RAG2, REST, RNF34, RPH3A, RPS27A, SACK1D, SERINC2, SH3GL2, SHMT1, SLC11A2, SLC2A1, SLC66A3, SNCA, SOCS4, SRI, SYT10, TAOK2, TAS2R40, TCERG1, TEC, THG1L, THUMPD2, TNRC6C, TRIM28, USP1, VDAC1, VPS35, YBX3, ZFYVE19

Column: NIHMS1554664-supplement-Sup_DataSet_6.xlsx-GO_Neuron_ASD-Unnamed_36
Genes (119): ACLY, ACTR8, ADAP2, ADAT1, ADD2, AHNAK, AKAP3, ALKBH7, ANKZF1, APOA1, ARHGAP21, ARHGAP32, ARHGEF10L, ASNS, ATF2, ATG14, BMP4, CDC23, CDH1, CHMP2B, CHRNA4, CHRNG, CLEC4A, CLN5, CLYBL, CNN2, CNTRL, CPEB4, CRTC1, CTNND1, CYP1A2, DDX20, DHX38, DNM2, DNMT1, DTX1, EPHA8, EXO5, EYA1, GABRR1, GATA3, GDI2, GNAT1, GOLM1, HAGH, HIF1A, HMGA2, HTR3A, IL1R2, IPO11, ITGA4, KALRN, KATNAL1, KCNJ13, KCNN1, KIF16B, KIF18B, KRTCAP2, LCTL, LEP, LMAN2, MAPK14, MAPT, MAU2, MCAM, METTL25B, MKNK1, MSRB2, MTHFR, MTOR, NCKAP1, NCOA1, NEDD4, NQO2, NRIP1, OR14K1, PHKB, PKM, PLB1, PLD1, PLOD3, PLSCR3, POLR1F, POLR1G, PRKCE, PRKN, PSMD5, PTEN, PTPRK, PTPRZ1, RAB29, RAB35, RAC1, RBCK1, RPL5, RRP1B, SATB2, SDC1, SERPINE2, SH3BP4, SIRT4, SLA2, SLC26A6, SMAD3, TAB2, TAF13, TAS2R46, TEX12, TM7SF2, TMED9, TNR, TRIM32, TWF1, USP19, VEZF1, WBP11, YBX3, ZGPAT, ZNF365

Column: NIHMS1554664-supplement-Sup_DataSet_6.xlsx-GO_Neuron_ASD-Unnamed_37
Genes (118): ABCA4, ABTB1, ADRA1A, AEBP1, AKAP13, ANO4, ANXA1, APOBEC1, ARAP1, ARHGEF1, ARL1, BAP1, BHLHE23, BLOC1S2, CACNG5, CARD11, CDC34, CORO1A, CTTN, CYCS, CYP2C18, DHFR2, DHX29, DMTN, DNAJC27, FASTKD3, FTO, GATA4, GFER, GNPAT, GOT2, GPSM1, GPX1, GSTO1, GTF2H5, HAS3, HDAC4, IFT20, INO80B, ISCA2, ITSN1, KCNC4, KDM4B, KIF19, LDLR, ME1, MECOM, MT3, MTHFD1, MTOR, MYB, NFE2L2, NHERF2, NOS1, NUMA1, NUP62, OR4K1, OSBPL3, PAK5, PALD1, PCOLCE, PEBP1, PITX3, PLA2R1, PPCDC, PPP1R12A, PPP3CA, PRDM9, PRMT7, PROC, PSEN1, PSMD8, PTEN, PTH, PTK6, PUM2, PUM3, RAB10, RAB11A, RAB21, RAB35, RAB6A, RAP1GAP, RERE, RPN1, S100B, SEMA4D, SERPINA1, SFRP1, SLC25A19, SLC35D1, SLC36A4, SMAP1, SPA17, SPHK2, SREBF1, SRPK2, STX2, STXBP1, SUMO1, TAS2R39, TENT4B, THY1, TICAM1, TNC, TRIM24, TRIM28, TRMT10A, TRMT11, TULP1, UBA2, UBC, UNC13B, VPS4B, WDR33, WDR73, WIPI1, YOD1

Column: NIHMS1554664-supplement-Sup_DataSet_6.xlsx-GO_Neuron_ASD-Unnamed_38
Genes (112): ABCB6, ACADVL, ACVRL1, AICDA, ALOX12, ANP32E, ARHGEF1, ARID5B, ASH1L, ATP10A, AVIL, B4GALT2, CACNG4, CHMP5, CILK1, CITED2, CLDN17, CSNK2A2, DAG1, DHX8, DNAJC28, DNMT1, DOLPP1, EEF1D, EGR2, EIF1B, ELOVL1, ESR2, FCHO1, GEMIN5, GGPS1, GNPDA1, HAP1, HCK, HDAC1, HERC2, HTR2A, IGSF21, IMP4, INPP5B, ITGA1, ITGB1BP1, ITPKC, JOSD1, KLHL41, LMOD3, LNPEP, LRRC39, MAVS, MED17, METTL14, MLYCD, MUL1, NCKAP1, NDUFV1, NEURL1, NGFR, NPRL3, NRP1, NSMCE2, NT5M, NUMA1, OPRK1, OR2A4, OTUD4, PABPC1, PANK2, PAPSS1, PDIA4, PDPK1, PDXP, PIP, PIPOX, PIRT, PKD2, PKN2, PLAGL2, POLR2A, POLR3GL, POR, PPP1CA, PPP3CB, PTPRC, QRICH1, RAB38, RAPGEF3, RBX1, RC3H2, ROPN1, RP1, RRAGC, SERINC4, SGCE, SLC9A1, SNX3, SOX4, SPG11, SPP1, SPRY1, SRF, STMN3, SYNPR, TAS2R43, TBC1D5, TCHP, TEX14, THUMPD1, THUMPD3, TLE4, TLN1, UBE2L6, WHAMM

Column: NIHMS1554664-supplement-Sup_DataSet_6.xlsx-GO_Neuron_ASD-Unnamed_39
Genes (110): ABCB11, ABCG1, ACSM2B, ACTR1B, ADRM1, APOA1, ASB2, ASCC3, ASPHD2, ASPM, ATP10A, ATP11A, B4GALT6, BET1L, BPNT2, CALB1, CAPN3, CHD5, CHEK2, CIT, CKS2, CLASP2, CRHR1, CTNNA1, CYP3A4, DDX5, DLG1, DMTN, DNAJC10, DNM2, EIF4G1, EXOC1, FAAP20, FLNC, FOXP2, GBP1, GRIK2, HIP1R, HSPA9, IPO5, IVD, KCNIP2, KLHL42, KRT17, LGALS1, LHPP, LRP2, MAD2L2, MCCC2, MEPCE, MGAT4D, MLYCD, MPC2, MVD, NAGPA, NCKAP1, NDRG1, NFU1, NOTCH1, NPAS4, NUP54, OR3A3, OSBPL8, OTUD1, P2RX5, PDP2, PLEK, PLK2, PLSCR5, POLK, POLR1E, POLR2D, PPARGC1A, PPP1CC, PRDM16, PRKACA, PTGS2, QSOX2, RAB29, RAC1, RAN, RDX, RPL31, RPS5, RRP15, SC5D, SCN5A, SF3B2, SHH, SHISA9, SHMT2, SLC34A2, SLC36A3, SMAD7, SMC6, SPOCK2, SS18, TAB1, TAS2R20, TBCC, TEX14, TGFB1, TNK2, TRAK2, TRIM21, TTC8, TWF2, UBE3A, VAV1, ZC3H15
